Gene lists read by software from the paper's tables and supplementary files (Rummagene). Names were converted to human gene symbols, whatever the organism studied; row order is not kept.

Genes (18): ITPR3, CTTN, NHLRC2, HMGCR, PDGFB, FGD1, NPC1, CAPZB, ARPC4, CLTCL1, EFNB3, ATP2A2, CHRM2, CYFIP2, CD27, TLR2, ACTR3, TOR3A
Column: mBio.02169-19-st003.docx-1-Table_S3B_Percent_relative_uptake_of_Salmonella_for_mutant_vs_WT_control

Genes (13): CD27, ACTR3, HMGCR, ARPC4, PDGFB, CLTCL1, NHLRC2, TOR3A, ATP2A2, CTTN, CAPZB, ITPR3, CYFIP2
Column: mBio.02169-19-st003.docx-2-Gene

Paper: PMC6786873
